Paper: PMC2912264
Gene lists read by software from the paper's tables and supplementary files (Rummagene). Names were converted to human gene symbols, whatever the organism studied; row order is not kept.

Column: 1471-2407-10-329.nxml--Changes_in_HMGA2_WTcells
Caption: profiles of proliferating cultures of the over-expressing and the parental cell lines using the HG-U**1**  Identification of genes most differentially expressed between the parental cell line and the over-expressing cell linesGeneCXCL6HLA-DRAHLA-DPA1ChGnPKIBIFI44LLAMA4SLC38A5PTPRN2C13orf33IL1BF2RL1CD74IL1RNCXCL12PRSS7SULT1B1SSX1MMP3CYB5R2KISS1EDN1SYNE1HAPLN1BAI3
Genes (27): ADGRB3, BRINP3, CD24, CES1, CSGALNACT1, CXCL6, CXCL8, FGF13, G0S2, GATA3, HCLS1, HDAC9, IL1RN, IL6, LCP1, MEDAG, PDE4B, PDE4D, PLXNA4, PTGES, SAMSN1, SERPIND1, SH3BGRL2, SHISAL1, SHROOM2, SIGLEC15, ZBED2

Column: 1471-2407-10-329.nxml--Unnamed_7
Genes (25): ADGRB3, CD74, CSGALNACT1, CXCL12, CXCL6, CYB5R2, EDN1, F2RL1, HAPLN1, HLA-DPA1, HLA-DRA, IFI44L, IL1B, IL1RN, KISS1, LAMA4, MEDAG, MMP3, PKIB, PTPRN2, SLC38A5, SSX1, SULT1B1, SYNE1, TMPRSS15
